Paper: PMC11773297
Source: Rummagene, which extracts columns of genes from supplementary tables. Genes are given as human symbols even where the study used another organism, and not in the table's order.

Column: AGE-56-0-s005.xlsx-Table_S3_Variety_Polymorphic-Unnamed_12; AGE-56-0-s005.xlsx-Table_S4_AcrossBreed-Unnamed_6
Genes (13): HIPK3, ARFGEF3, NHSL1, SLC26A1, PAMR1, IL20RA, FGFRL1, PACSIN2, IGF2BP2, ETV5, LDLRAD3, IFTAP, GAK
